Paper: PMC6707001
Source: Rummagene, which extracts columns of genes from supplementary tables. Genes are given as human symbols even where the study used another organism, and not in the table's order.

Column: 13100_2019_178_MOESM1_ESM.xlsx-S2_multiple_sites-Unnamed_1
Caption: TAILS identified greater than 8500 native free or proteolytically generated N-termini in both replicates **1**  Tables S1a–d. Results of TAILS analyses at pH 5.5 and pH 7 showing replicates 1 and 2 for each. Table S2. Selected human proteins with multiple cleavages by HERV-K(HML-2) protease. Table S3. Selected information from the Catalogue of Somatic Mutations in Cancer (COSMIC) for human genes for which encoded proteins were identified as substrates of HML-2 Pro. Table S4. Selected information from the Online Mendelian Inheritance in Man (OMIM) database for human genes for which encoded proteins were identified as substrates of HML-2 Pro. Table S5. Clone identifiers of cloned coding sequences of proteins investigated for processing by HERV-K(HML-2) Protease. (XLSX 1290 kb)
Genes (31): TCP1 EIF4G1 TKT RPS6 TRIM28 PGK1 GPI HSPD1 ANXA5 ACTB HSPA1B ACTG1 HNRNPU HSP90AB1 UBA1 PKM PPIA HSPA8 ACTN4 EEF2 HSPB1 MYH9 RANBP1 GAPDH HSPH1 EEF1A1 RPL8 TUBA1A ENO1 TUBB HSP90AA1

Column: 13100_2019_178_MOESM1_ESM.xlsx-S3_COSMIC-Unnamed_12
Genes (15): BRAF IGH RET RARA ROS1 BCL6 USP6 RSPO3 NUP214 KMT2A ETV4 RUNX1 ETV1 TFE3 ALK

Column: 13100_2019_178_MOESM1_ESM.xlsx-S5_clone_IDs-Table_S5_Clone_identifiers_of_cloned_coding_sequences_of_proteins_inves-tigated_for_processing_by_HERV-K_HML-2_Protease
Genes (24): ENO1 TUBA1A S100A4 RNASEH2B CALR NPM1 PSMC4 RNASEH2A CCDC32 MAP2K2 G3BP1 CIAPIN1 RANBP1 BAG3 PDIA3 EIF4B HSP90AB1 TRIM28 HSPB1 HSP90AA1 RUVBL2 DDX3X DDX21 PABPC1
